Paper: PMC9658959
Source: Rummagene, which extracts columns of genes from supplementary tables. Genes are given as human symbols even where the study used another organism, and not in the table's order.

Column: ijms-23-12910.nxml--Subtype
Caption: genes PDX1/IPF1, HNF1B, NEUROD1, KLF11, CEL, PAX4, INS, BLK, KCNJ11, ABCC8, and APPL1 [3] (**Table 1**)  Fourteen subtypes of MODY were identified and are currently acknowledged with their related informationHNF4AGCKHNF1APDX1/ IPF1HNF1BNEUROD1KLF11CELPAX4INSBLKABCC8KCNJ11APPL1
Genes (13): HNF1A GCK KCNJ11 PDX1 APPL1 PAX4 BLK INS KLF11 CEL NEUROD1 HNF4A HNF1B
